Paper: PMC5342168
Source: Rummagene, which extracts columns of genes from supplementary tables. Genes are given as human symbols even where the study used another organism, and not in the table's order.

Column: oncotarget-07-72373.nxml--gene
Caption: basal epithelial phenotype with expression of high molecular weight cytokeratins 5/6, and epithelial marker p6**3**  NGS results of ctDNA before and after Apatinib therapygeneRPL22FLT4GNAQSYKFPGSKMT2DApatinib 2 months therapyCCND3MSH3
Genes (7): ATRX, AR, MUTYH, KMT2D, HSD17B3, MED12, CDK8

Column: oncotarget-07-72373.nxml--Unnamed_0
Genes (8): FPGS, RPL22, MSH3, KMT2D, FLT4, SYK, GNAQ, CCND3
